Paper: PMC4714682
Source: Rummagene, which extracts columns of genes from supplementary tables. Genes are given as human symbols even where the study used another organism, and not in the table's order.

Column: CAS-106-00000000001642-s002.xlsx-Table_1A-Unnamed_3
Caption: Table S1. List of miR‐1 target genes classified into group B  Click here for additional data file
Genes (34): ACER2 ADGRV1 C9orf152 CAV2 CAVIN2 CTNND2 CXCL11 CYP4B1 EPHB1 FOSB FSIP1 HIGD1A HMBOX1 HOOK1 KMT2E MEIOC MEOX2 MYB NALCN NGFR PLPPR1 POF1B SEMA6D SFRP1 SH3TC2 SHANK2 SLC28A3 SOX9 SP2 SPATA13 STC2 TBX3 TGFBR3 WWC1
